Source: Rummagene, which extracts columns of genes from supplementary tables. Genes are given as human symbols even where the study used another organism, and not in the table's order.

Genes (11): ACACA CSMD1 CYFIP1 HIRA INPP5A KIF26B MSH2 NOTCH1 OTUD7A TAOK2 UBXN7
Column: 41467_2023_39539_MOESM4_ESM.xlsx-Low-confidence-candidate-genes-Unnamed_8
Caption: morphogenesis (GO:0090596 [http://amigo.geneontology.org/amigo/search/ontology?q=GO%3A0090596&searchtype=ontology]), mitotic G2 DNA damage checkpoint signaling (GO:0007095 [http://amigo.geneontology.org/amigo/search/ontology?q=GO%3A0007095&searchtype=ontology]), neural tube closure (GO:000**1**)  Supplementary Data 1

Genes (9): ACACA CSMD1 CYFIP1 INPP5A KIF26B MSH2 OTUD7A TAOK2 UBXN7
Column: 41467_2023_39539_MOESM5_ESM.xlsx-Supplementary_Table_3-Unnamed_5
Caption: credible intervals were: chordate embryonic development (GO:0043009 [http://amigo.geneontology.org/amigo/search/ontology?q=GO%3A0043009&searchtype=ontology]), sensory organ morphogenesis (GO:0090596 [http://amigo.geneontology.org/amigo/search/ontology?q=GO%3A0090596&searchtype=ontology]), mitotic G**2**  Supplementary Data 2

Paper: PMC10359300
